Paper: PMC6336197 (part 1 of 2)
Source: Rummagene, which extracts columns of genes from supplementary tables. Genes are given as human symbols even where the study used another organism, and not in the table's order.

Column: NIHMS1515792-supplement-Table_S1.xlsx-Differentially_exp_d_genes-Supplemental_Table_S1_ICGS_identified_2_368_genes_that_are_differentially_expressed_between_CMP_MEP_MKP_and_ERP
Caption: rate [FDR] adjusted (adj.), fold change > 2) between CMPs, MEPs, MKPs, and ERPs (**Table S1**)
Genes (487): ARMC8, CSDE1, PDIA6, GDE1, TIMP3, APP, ABCE1, NPM1, SKIL, ZMYND8, GLO1, GATA1, ANKRD10, EMP1, HOPX, BAALC, NONO, FADS1, DUSP1, SSBP1, LPIN1, SEL1L3, EIF4G2, LYPLA1, GLUL, RABGAP1, SCD, EIF3L, PDCD4, ABCC4, PRKAR2B, TMBIM6, EPRS1, POLR2G, ANKRD26, RIPOR3, STAM, RGL2, AOAH, DUSP3, MZB1, IFITM1, PSMA1, ATP5PF, CYTH4, HSPA1A, ARL4C, TMEM33, COX6B1, HLTF, RAP2B, TBC1D9B, ERICH1, LIMS1, SH2D3C, PCDH9, CACYBP, PIM2, TSPAN2, RNF130, CD44, MMP2, ELOVL5, CCT7, EIF3A, ARHGAP27, PPIA, CALCOCO2, CHP1, STON2, COPS8, ANAPC5, NRIP1, ZFP36L2, TRIM22, SPTAN1, SDK2, IDS, GUCY1A1, ELF1, HNRNPA1, FNBP1, CFI, JUNB, GLOD5, P2RX5, SERPINB1, SYAP1, XRCC5, PSMD6, CNBP, CD34, SMOX, MPP1, UQCRC2, UBA7, MYO5C, IFITM3, DPYD, INPP4B, SELL, KCNAB2, CDK11B, CD52, ZNF334, NQO2, TMEM50B, HSPH1, LXN, MBOAT7, PSTPIP2, MINPP1, ATF3, MPIG6B, THOC2, RBPMS, MBD4, CWC22, GIMAP7, PTGER4, HSP90AA1, SPTBN1, MATR3, SH3BGRL, ID1, SSB, AHNAK, HNRNPR, HSPD1, SMCHD1, NLRP1, NLK, KLF4, FLNB, VDAC2, ERLIN1, RCSD1, FHL1, TDG, PA2G4, EPB41L3, ID3, CAMK1D, HLA-DPB1, ALDOA, ARPC3, HLA-DOA, ARL15, DPYSL3, TNS3, NAV1, GDI2, UQCRH, NHSL2, CPPED1, MAN2A2, F11R, LPCAT2, ATP5F1B, BIRC3, CSF3R, LSP1, MYH10, CACNB2, EIF3E, MSMO1, STXBP5, MED12L, SIAE, PDE4B, TAF1D, LDB1, GRPEL1, CD37, PKIG, PLEK, GALNT1, CD84, MSRB3, CAST, CTNNBL1, RAP1B, DOCK8, PLCB1, BTG2, FLT3, NPDC1, SPINK2, FTH1, RNF181, SOD2, ITGAX, PARP9, DENND11, COL24A1, MLLT11, BAP1, CCT8, CRIM1, NT5C3A, RPL4, KLF2, MARF1, PROM1, SCN9A, PML, SSR1, DAD1, PUF60, DAAM1, SLC40A1, MAN1A1, ANXA7, RPF1, IKBKB, PDCD10, NUP98, JAK3, HNRNPLL, NDUFB9, SKP1, PDHB, ST13, LIN7C, SLC25A5, ZNF706, MAPRE1, ZNF385D, LAPTM4A, CD74, NAA38, HLA-DRB1, SLC25A37, MRPL42, TMEM205, VIM, STARD4, HGSNAT, HLA-DQB1, HSP90AB1, ITM2C, PSMD7, NINJ1, ERGIC1, LAIR1, JUN, RNF220, EGR1, JAML, AKR1A1, TTC1, SERINC3, PIP4K2A, GLIPR1, PTPRC, ADAM28, TNFAIP8, THBS1, HLA-DQA1, TUBA1C, CLEC2B, ZFP36, SRSF6, PNRC1, TXNIP, TAX1BP1, NUDC, RNF213, UBE2V2, MCL1, GOLGA8A, ATP5MC1, JPT1, CASP3, PTPN22, S100A10, MOB1B, DNAJC6, ABCC5, GGCT, DRAM1, CSF2RB, GPR171, YWHAZ, DCAF7, LARS1, FBXO7, CD46, TMF1, CCM2, ARK2N, PDLIM1, HBD, FHL2, NUCLEOLIN, EIF3H, PBXIP1, DLC1, TMA16, NIPSNAP3B, CAMK2G, EIF4E, TMED2, NDUFA5, CD55, YPEL3, OBSL1, HOXA3, P2RY14, FOS, ERLIN2, RGS18, PSMC4, SRP19, CHORDC1, STIP1, ZNF44, CSTB, WDR49, DPH7, CXXC5, MDK, FREM1, LBH, PHTF1, YWHAG, CALN1, LDHB, MZT2B, BUD31, PSAP, PDZD8, SPAG1, MIDN, CARD8, SAMD9L, MRPL13, ADGRE5, HLA-DQA2, MYCT1, THUMPD1, HSPA1B, ARHGEF12, CCT6A, UROD, ING3, GOLGA8B, H2AZ1, HLA-DRA, EIF3M, PAWR, ANK1, ARHGAP30, PLIN2, UBE2D3, STK4, MICAL2, NBAS, ITGAE, NBPF14, PLXNC1, RALGDS, SCAPER, SLC44A1, ZMAT1, GPBP1, SYTL4, NFKBIE, NPR3, MMADHC, HHEX, CERS2, PSMB6, BCL11A, ZNF146, DCUN1D1, SORL1, RIPOR1, DNAJC3, GTF3C6, ZDHHC2, ANP32E, LIMCH1, DENND4A, TPI1, PRELID3B, CDC23, SDCBP, CEBPZ, KPNA4, HSPA8, LSM5, TCF4, CFAP20, HACD1, MLLT3, RABAC1, SMS, SFXN3, PBX1, PHACTR4, ETS2, RPF2, JUND, PSMB3, TNRC6B, ID2, SRI, AQR, SSBP2, CCT3, ACSM3, PRMT2, GATA3, ALS2, CRIP2, SEC13, ZSCAN18, KMT2A, CCT2, ATP5PO, RDH11, HIGD1A, GBP2, FKBP5, TESPA1, ADGRG6, TNFAIP2, TMEM14C, HBS1L, TAL1, CYTH1, HSPE1, BMP2K, GOSR1, NR4A2, ZEB2, CDC5L, FOSB, NFKBIA, DNAJB6, RGCC, PPM1F, ELL2, CIITA, ATP5MJ, KIFAP3, ASTE1, CLIC1, DUSP6, IFT52, SPTLC2, HLA-DPA1, FCER1A, STARD9, SEMA3C, IDH3A, TCF7L2, ARAP2, HPGDS, CPA3, PPP1CB, NET1, TFPI, EVI2B, PTTG1, PABPC1L, MOB1A, EMB, HADHA, NAA15, CCNL1, NOG, YBX1, CRHBP, CNRIP1, CAP1, ATP8B4, SF3B6, STT3A, U2AF1, HNRNPC, HES1, DYNC1LI2, TIMP1, ZNF692, RTN3

Column: NIHMS1515792-supplement-Table_S1.xlsx-Differentially_exp_d_genes-Unnamed_7
Caption: rate [FDR] adjusted (adj.), fold change > 2) between CMPs, MEPs, MKPs, and ERPs (**Table S1**)
Genes (639): MT-ND1, UBR7, SLC39A7, EED, CSRP1, POLR2L, TAPBP, PTPN12, CALCOCO2, PAK1IP1, ROCK2, XK, GSR, ENDOD1, DBR1, RPN2, MCFD2, AKR1C3, SLBP, GSN, FAM171B, PSMG3, ACAP1, UQCRB, STK17B, PCDH9, EIF2S1, DNMT1, F13A1, IQGAP2, KALRN, ATF4, GGH, RPL22, TMEM248, THBS1, SREK1IP1, CKAP2L, ACTN1, UBASH3B, BLTP3B, TLN1, CD74, TAOK1, COLGALT1, ALOX12, TPX2, MPIG6B, NCAPG2, LEO1, LAPTM4A, NME1, MANF, DSN1, INPP4B, ARPC4, RSU1, PAIP2, CNRIP1, KNTC1, PKM, ITPR2, POLE2, PIM2, CD37, CDC45, RPP40, NCOA4, JMJD1C, TIMELESS, RRM2, CCND3, CD38, AKAP13, FEN1, STOM, TOP3A, GNPTAB, ORC1, DEK, RGS10, MAD2L1, DLAT, SCAMP3, SUZ12, PF4, SERBP1, STT3A, CD44, SOS1, FTSJ1, SNRPG, ETNK1, CHEK1, LIMS1, ARHGAP18, KIF20B, BAZ2B, MPHOSPH10, RPS21, MCM10, ANKRD36C, RPN1, NUP50, PAICS, HADHA, ZYX, PPBP, DAAM1, PGAM1, MOCS2, FOXP1, EMP1, VASP, RPL30, FLNA, RBM19, RPL11, MIDEAS, BIRC5, CHP1, EXOSC8, PRIM1, KNL1, NCAPG, NDUFB2, SMC2, RERE, ECE1, CDC6, CTSB, NDUFA6, SERPINE1, CMTM6, PPP1CC, GP1BA, PDCD4, ACSM3, MYBL2, ATAD2, ANKRD36, EEF1A1, ADAM10, ATAD5, PGAM5, RPS3A, GFI1B, PRDX4, PTPN6, RRM1, OGT, RAB27B, ACTR3, TMSB10, BEX2, LRRC47, CTTN, ACTB, MCM2, STK38L, SPTBN1, EIF3L, DAD1, CDC7, RGS1, HAT1, ZNF367, CYFIP2, SPX, PRDX3, RAN, XYLT2, HLA-DRA, VDAC1, RPL37, MYH9, LUC7L, PCNT, VRK1, PIKFYVE, SDCCAG8, COPS3, SLK, EMP3, ATP2B1, OCIAD2, PTGS1, ERBIN, ATP2A3, RNASEH1, NME8, EIF3E, SOX4, PKHD1L1, LTBP1, UBE2C, ZWINT, ARRDC3, CHD2, HAUS1, IDS, CXCL2, ESAM, YEATS4, H2AZ1, DNA2, LRRC59, CACYBP, PUM3, CCT5, CPA3, FOSB, CDK2AP1, RB1CC1, CENPF, GINS2, TFDP1, CHD1L, RPS29, HSD17B11, CFLAR, NUP188, LBH, LCP2, DUSP7, H2BC21, SLC39A9, RACK1, PANK2, CXCL3, FRY, ZNF521, ITGA5, PDGFA, HLA-DPB1, SESTD1, SLAIN2, ZNF24, H3-5, ABCA1, HPSE, RPL13, MEF2C, UCHL5, CDK2, H1-2, NUCKS1, CCT6A, KPNA6, KLHDC10, CAPZA1, ETS2, ANXA1, CPPED1, MFSD6, TUBA4A, DNM3, SAT1, FKBP9, STRIP2, VIM, BST2, RPS20, TIMM17A, BIN2, EIF5B, PCGF6, RPL3, LGALSL, TUBA1A, CYTL1, PLXNC1, SMC6, DTYMK, NUDT19, ITGA4, HIF1A, FERMT3, RFC5, SLC44A1, NUCLEOLIN, TCF4, RPS14, GGCT, BCAT1, TP53BP1, LPGAT1, MCM6, RPL35A, GYG1, RPS6KA1, HMGN2, GBP4, TSPAN32, RNF34, HNRNPAB, TRA2A, ARHGEF6, MYO19, OGFRL1, DDX11, IQGAP1, CALD1, AKAP19, LHFPL6, PSMD11, BEX1, VPS13A, HSH2D, RPA2, ITGA2, GP6, TMEM50A, TMX1, ITGB3, SLC29A1, RBBP6, XRCC6, USP15, EEF1AKMT3, RASGRP3, BANK1, RPL9, GMPS, IFITM3, ITGA9, MLLT3, PABPC1, PAPSS1, HNRNPA1L2, ANXA3, LXN, HELLS, NUSAP1, MCM7, NFIA, RFC2, LTV1, PRKDC, DHX15, TMSB4X, PCLAF, CCDC171, MICAL2, PDIA5, SMOX, PRC1, TK1, HNRNPA1L3, FBXO33, P2RX1, SH3BGRL, ZNF609, BMS1, RPL39, CLEC2B, TTK, HSPA5, MKI67, RPL36, PPIF, GPX4, FANCD2, TTC27, TPM1, PRKACB, SKA2, DAG1, GMNN, FHL1, NUP107, TBXA2R, SYAP1, ZEB1, HLA-DMA, SERPINB1, ELL2, FTH1, ZWILCH, PDIA4, FADS1, RPS15, HACD3, WDR1, ATP8B4, PDIA6, CD82, CAP1, CYCS, MSRB3, ITGA6, MAP7, BARD1, CD53, H2AC6, CLTC, MGLL, HLA-DPA1, RGS16, FANCI, RPS4Y1, ZBTB20, RBPMS2, HMGN5, ABRACL, PCNA, RFC3, CPAP, CENPK, RHOH, RASGEF1B, PRKG1, JAM3, BAZ1A, RPL31, CA2, UBE2G2, DTL, RAD51AP1, VBP1, SLC12A6, ZGRF1, RPL34, CSNK2A2, HIGD1A, LCP1, MT-ND6, HMGB2, PSMC4, POLE3, RPL28, ELMO1, MSI2, CYTIP, MTCH1, ANGPT1, ERGIC3, YTHDF2, PHACTR1, YBX1, NAA20, RSF1, CASP10, MYLK, YBX3, SKA1, SAMSN1, ZNF317, FRMD5, DAPK1, RPL7, GCAT, UBE2T, PARPBP, RPL18, MFNG, DEPTOR, ARHGAP6, SLC43A3, PRPF40A, ARID5B, RASSF3, KIT, PRKCH, HNRNPA1, MKNK1, HPS4, UNG, RPS27, HNRNPH2, PGRMC1, MT-ND5, PFDN5, MNS1, RGS18, ASNS, PECAM1, COMMD6, DIPK2A, ITGA2B, PLEK, BRCA2, HPGDS, ANXA2, FREM1, STARD7, EEF2, POLQ, HEXA, C1GALT1C1, XRCC2, SNRPB, NDUFB3, MYB, IMP4, VCL, KLHL6, MCM4, PSMB3, HLA-DRB5, SLC1A5, RPA3, MCM5, FLI1, ZNF83, AHNAK, H2BC5, PLAC8, ANKRD28, RBL1, GBP2, H3-3B, FCER1G, CLSPN, UROD, CIP2A, CD9, VMP1, NFIB, CALCRL, CHAF1B, CD63, ORC6, COX6B1, CDC20, RANBP1, TPT1, FCGR2A, WDR76, POLR3K, PUS7, CASP8AP2, CANX, MRPL37, CD52, PHF11, PDLIM1, BAZ1B, ST6GAL2, MAN2A2, PTPRC, HSPG2, PHACTR4, CENPE, PSMA7, RPL12, RPS4X, STAC, MSH6, MYL12A, PRPS2, TPP2, RPIA, HLA-DRB1, NSD2, OTULIN, RANBP17, PSMD14, PFN1, YPEL5, DKC1, SH3BGRL2, CLIC4, PARVB, RBBP7, RUFY1, GPI, DTD1, SSX2IP, CTNNBL1, SELP, ACACA, NOLC1, CEP152, NOP56, ATP5F1B, TYMS, RPL26, NDUFAB1, TESPA1, SRSF10, RAP1B, LGALS9, RFWD3, GSPT1, GUCY1B1, DNAJC3, ERG, FNBP1, NET1, BNIP3L, GALK2, NDC80, SDCBP, SMIM26, MMRN1, HDAC9, RAB11FIP1, TFB2M, ABLIM1, NBAS, SMC1A, MTHFD1, RPS28, CUX1, BRCA1, VWF, STMP1, RTN4, CBX5, EVI2B, CREB5, MBOAT2, DRG1, KPNB1, PDE5A, FYB1, SLC40A1, USP1, FCER1A, FAM117A, RPS15A, MCM3, UBA52, CRHBP, ACER3, SMIM24, BCL11A, CKS1B, POLR2I, CHAF1A, CFL1, TRPC6, TNFAIP8, AEN, RALGAPA2, ADAM28, RPS12, LYN

Column: NIHMS1515792-supplement-Table_S1.xlsx-Differentially_exp_d_genes-Unnamed_14
Caption: rate [FDR] adjusted (adj.), fold change > 2) between CMPs, MEPs, MKPs, and ERPs (**Table S1**)
Genes (545): IBTK, MDN1, EPSTI1, HBB, PTK2B, CD52, GPR171, SGPL1, PKM, CD38, GNG2, PSTPIP2, S100A6, TRPS1, REXO2, CYLD, CCDC112, GBP4, HMGB1, ATP5IF1, RAPGEF2, C6orf89, TNPO2, SERF2, FNBP1, EREG, FKBP1A, TUBGCP6, ATP5MC1, GSTM2, ODC1, HLA-DRB5, SNAP23, VAV3, SLA, PUF60, ATP7B, CRHBP, CAPNS1, AHR, ZFP36L1, MPDZ, DCAF7, RPS2, PLAC8, CDKN1C, DLC1, WASHC4, AKAP13, SF3B3, BAG6, GBP2, DAZAP2, STARD7, ALAD, MICAL1, BEX2, CCDC14, CHN2, SOCS2, CHEK1, PROM1, NBPF14, PPP1CB, FAM216A, RGS10, TP53, SNRPB, PRKD3, ASTE1, PFKP, LIMS1, GALNT10, ATG3, ACSS1, SMOX, NME4, FREM1, ZNF350, MEIS1, JAK3, MPST, DENND10, ANKRD27, ETV6, IL2RG, SLC44A1, SYNJ2, CYFIP2, CD34, WIPF3, TESMIN, EPCAM, TXNIP, CASP3, CD44, EFHC2, DHRS3, SREBF2, TAPBP, MYCT1, EXOSC5, HPGDS, PTPN6, CSGALNACT2, DUSP1, SENP5, GOLGA8A, GOLGA8B, SOD2, ELOVL6, PFN1, ADPGK, TRIM38, ANKRD26, ERO1B, EIF5B, C21orf91, RGS18, PCDH9, STARD4, ARRDC3, RNF139, ANK1, MSN, EMP1, CLEC2B, HLA-E, CPA3, RGS2, ABCB1, FXYD5, CD69, RGS1, CAST, PNPO, CXCL8, RIT1, CMBL, RYR3, AIF1, EVI2B, BMP2K, CYTIP, CLIC1, ZDHHC2, PLIN2, FBXO9, CLK2, ARID5B, ACTG1, GBGT1, KIF20B, MTHFD1, KNTC1, VAPA, CBX5, MSI2, HLA-DPB1, ARPC3, FBXO7, IDS, MACF1, STRADB, NR4A2, TTI1, RFLNB, ARHGEF7, CNST, IFITM2, PPA1, TRIB2, VWDE, ABLIM1, SPAG9, APOBEC3C, PRKAR2B, PLA2G12A, ZFAND5, GLA, NME8, CYBRD1, INTS10, MARCKSL1, ORC4, RAD23B, FBL, GAPT, BST2, CD164, ACSM1, PTBP1, LYAR, SLC11A2, ERG, EIF3D, HLA-DPA1, MMRN1, SSRP1, BAZ1B, UGGT1, SORL1, CD40LG, CAPRIN2, CD9, SMIM10, PCMTD1, HNRNPL, KCNH2, LSM2, AMMECR1, C6orf62, MAFF, RIF1, NOP58, CSDE1, CD47, PLEK, N4BP2L1, ATIC, CXADR, CBX3, DUT, TSC22D2, WBP11, ANXA1, SERINC1, TMBIM1, TMSB4X, DNAJB6, ARHGAP12, OGA, UBAC1, EPS15L1, FXN, SIRAL2, CMC2, CA1, P2RX4, ATXN1, RFX7, PTK2, TRIM28, CELF2, SERPINB1, ATP8A1, ZNF431, CENPK, TUBA1A, TNRC6C, RHOBTB3, H1-0, RANBP1, SEC14L1, CNRIP1, TAL1, CLU, TFEC, TFDP1, ITGA2B, FAM171B, PABPC4, PLXDC2, LRRFIP1, IFITM3, SMIM24, TP53INP1, STK4, TSC22D3, RUFY3, HIPK1, CDK5RAP3, EED, FUBP1, STMN1, TENT5C, FLOT2, ACTR10, TFR2, BEX1, GPX1, SORD, SPTBN1, KLF1, ZYX, TRMT112, SNX5, NECAB1, APOC1, NFKBIZ, IFNGR1, LMNA, ADD2, TC2N, WDR43, HELLS, DNAJC19, HLA-DMA, YPEL5, MPL, PDE4D, PFAS, SERPINB9, ELMO1, MRPL22, PSME2, ALDH1A1, IQGAP2, HAPSTR1, ATP5MJ, KIAA1586, HEMGN, STON2, MYB, VPS8, DNAJC3, INPP4B, TBXAS1, DNMT1, TSPAN32, AARS1, YBX1, SMURF1, TRA2A, SLF2, TTBK2, JUN, CYRIB, CPPED1, MRPL37, EIF3E, MAFG, BLTP3B, MYC, POLE, CROT, NADK2, TFRC, IL6ST, PTPN22, CD37, HLA-DRA, GSR, HDAC7, COX6C, EIF3L, ATP2C1, SIK3, NFIA, TAGLN2, TSPYL2, RHAG, VWA8, BIN2, SMC6, SLC2A3, FTH1, SKIL, SLC25A37, DDI2, TUBA1C, RNASEH2B, LAPTM4A, PBX1, MRPL10, LYN, SYNGR1, CORO1C, LBH, SERBP1, SPTA1, HMGN5, RREB1, KEL, CD109, PNPLA8, MMS22L, MYL12B, LAT2, THBS1, GCFC2, ABCA1, CD36, PLP2, PPFIBP1, CARMIL1, TRA2B, VDAC2, SEC24C, PIAS1, AASS, TACC1, ADGRG1, GSE1, LRRFIP2, BNIP3L, SERPINB6, LST1, NCOA4, STIP1, KLF10, PTGS2, NUCKS1, TMEM14C, BZW1, MPHOSPH10, MBNL2, HSD17B11, RDH11, INSIG1, C1orf162, ZBTB43, SMC2, CHMP2B, RNF145, SYAP1, LMO2, WEE1, FAM178B, KLF6, PRNP, SIPA1L1, TIPARP, RASGEF1B, PCNA, HBS1L, P2RY14, SLC12A6, ATP8B4, GATA1, CREM, LAPTM5, TIMP3, PHACTR1, NR4A1, RBFA, PDCD4, MYH9, ABCC4, RPL22L1, TM7SF3, NAMPT, HIF1A, CAVIN1, PAICS, TNFAIP8, SLC40A1, FCER1A, DAB2, ELF1, UBB, ARMC8, KLHL6, TRUB2, AKT3, P2RX5, SLC39A8, ACSM3, TRAPPC4, UBXN1, MAPRE2, USP9X, ID2, TTC39C, TMED3, SRGN, NIPSNAP2, CDC42BPA, NAP1L1, VIM, MIMS2, CSF2RB, BLVRB, NOB1, H2AC6, MED12L, ARPC2, MCM5, KAT2A, SH3BGRL3, MGLL, TMED8, PHTF1, STXBP5, SPN, GNAI1, PRKCH, HSPA1B, DAPK1, CLDND1, NDUFS1, ZNFX1, PTPRC, ITPR2, TET2, BIRC3, PPP1CC, FOXRED2, ARHGDIB, WRN, PHF20, PAIP2, BHLHE40, UROD, MCM3, GAR1, EIF5A, TPGS2, DUSP6, FNIP1, HLA-DRB1, ABHD4, PML, VCL, GCSAML, CDH1, TPM4, CD74, EIF2S3, DST, NDUFB6, ATP6V0A1, TMEM14B, TAX1BP1, PTGS1, FBXO3, TMPO, PPT2, MAP7, TMF1, ANGPT1, FLI1, NRIP1, SPTBN2, NFATC2IP, SGPP1, CKS2, STAT3, S100A4, TIMM50, NUP210, CNOT7, BCAT1, MPC2, ARHGAP21

Column: NIHMS1515792-supplement-Table_S1.xlsx-Differentially_exp_d_genes-Unnamed_21
Caption: rate [FDR] adjusted (adj.), fold change > 2) between CMPs, MEPs, MKPs, and ERPs (**Table S1**)
Genes (679): MBD5, NFIA, ARHGAP6, ATP1A1, CACYBP, CXCL2, ANK1, PAPSS1, XYLT2, ENDOD1, TP53INP1, ERAP2, FTSJ1, GOLT1B, CD9, CD63, ORC6, FHL1, TRIB2, SYNGR1, STXBP5, DAD1, TBK1, CALCOCO2, ABHD4, GYPC, RFLNB, RIT1, RPS17, ANKRD36, SYK, ANKRD28, LDB1, GLO1, EPSTI1, RPL18, TMEM248, OGT, PRTFDC1, SEC14L1, SDC4, TMEM33, PPT1, THBS1, RPS27, DPY19L4, GBGT1, TUBA1B, CA1, TANC2, ATM, TULP2, STOM, UNG, RAP1B, MCFD2, VCL, HMGCS1, TRAPPC8, METTL15, CASP8AP2, OGA, TMSB4X, PFDN5, RRM2, MANF, TPT1, BAZ2B, RPS8, ERBIN, PCLAF, LDHA, PSTPIP2, CAP1, KPNA6, FADS1, FANCD2, ATP2A3, RPS21, SLC44A1, ZFAND2B, STAC, DAB2, MEA1, TAOK1, TBXA2R, PRXL2C, CD47, SLC39A7, FAM178B, CD74, IL2RG, CCT6A, ZC3H12C, PTGS1, NOL4L, PPIP5K2, CCDC88A, KCNH2, ANGPT1, CD109, GPI, RPS23, RAB27B, DTD1, IL1B, RPL13, SRSF7, ATP5IF1, UBASH3B, TMSB10, ACTN1, ITGA2B, P2RX1, ANKRD33B, CLIC4, SH3BGRL3, MAP7, RGS10, GNG2, ABRACL, CAPZA1, SORD, PLA2G12A, CMC2, ANXA1, IL6ST, MYC, PNN, TESMIN, FGFR1OP2, LXN, HNRNPA1, PER2, C11orf58, SYT11, SOS1, ACSM1, PMAIP1, TM7SF3, RAP2C, GGCT, BZW1, LPGAT1, MPIG6B, TFRC, SLC2A3, RASAL2, ZNF609, ATP8A1, TAGLN2, MYH9, UBR7, TUBGCP6, KIF2A, GP6, TMEM14B, ANKRD36C, ZNF521, C18orf54, STX12, RPL7A, HNRNPL, SLC24A1, RGS16, VASP, HINT1, NCAPG2, CIAPIN1, MICU1, RO60, CASP3, JAK3, FEN1, FANCI, DDI2, RPS24, P2RX5, TMT1A, PECAM1, TCP1, DGKH, PLIN2, KIAA1586, SPX, GOLGA8B, TPGS2, ABCB1, RPL22, TLN1, NRIP1, SIRAL2, SYTL4, BIRC3, ACVR1, EEF1AKMT3, RHOA, FYN, LRRC8B, CXCL3, CTTN, ARHGAP21, RPL26, CSF2RB, ZFP36L1, AFTPH, SOX4, RNF10, ENO1, STT3A, SNX5, DNM3, CXADR, RPS2, CENPN, YEATS4, TACC1, JUN, ACTR10, HIPK2, PFKP, MEF2C, PHF11, NT5C3A, ACTG1, PDIA6, RPS15, NEDD4L, RHOH, DENND10, ADAM10, SLC25A5, RPL22L1, ZNF217, MGLL, CARS1, NBAS, ETNK1, S100A4, COX6B1, BCAT1, PICALM, BET1L, RPL37A, TMF1, EEF2, LCP1, RPS25, GAB3, GLTP, CPQ, HIGD1A, REXO2, ALOX12, ATAD2, CREB5, ALDH1A1, PKHD1L1, KPNB1, BRCA2, CD44, PPT2, GBP5, ATP13A3, SERPINE1, IDI1, KALRN, MBNL2, CCDC175, SPN, ITGB3, ITPR2, DTL, ADCY6, NUP50, FERRY3, COPS3, KNL1, LMO4, SLC12A6, PDCD4, COQ8A, HSH2D, PLP2, KEL, ADAM28, EPGN, CELF2, PCNT, MYLK, CD82, PSMD7, CTR9, CTSB, TK1, TARS1, NCOA7, PRPF40A, RPS20, RDH11, CDC6, FBXO7, MKI67, PGAM1, ABCC4, MMAB, LST1, SSX2IP, OCIAD2, WDR76, FOXP1, NECAB1, TRPC6, NAA20, CHD1L, MMRN1, RPS4X, HEMGN, ATP7B, NISCH, KIF13A, GPR171, RPS29, FKBP1A, NADK2, ZNF83, RPS4Y1, MCM6, RPL29, PARVB, PDLIM1, BIN2, ARL4A, BCL11A, GUCY1B1, ITGA4, HPSE, CDKN1C, NAP1L1, RASGRP3, AARS1, ACP1, ALDOA, ATP5F1B, DCAF8, WDR1, LAT2, CLU, MYB, IQGAP1, RREB1, MARCKSL1, SRA1, MCM10, RAB14, SEMA3C, CAVIN1, C21orf91, RPL37, RPL12, APOC1, PPIF, PLCB4, ADRA2A, ACTR3, MAD2L1, RHOC, TTC27, CSRP1, TPM4, GFI1B, RAB11FIP1, DHRS3, RPS12, SMIM26, RUFY3, PBX1, YLPM1, SRP9, SSR3, CERKL, FAR2, ZYX, MIDEAS, MGST3, TUBA4A, CARD19, PKM, PRPS2, RRM1, CCDC82, GMPS, MOCS2, FLI1, HLA-DRA, ARPC2, DUSP7, TBC1D1, H3-5, CNRIP1, RPL34, RPS14, PHACTR4, SLC14A1, TIMP1, GSTO1, DHX29, AKR1C3, ARPC1B, RPL36, MICAL2, ADGRG1, CCND3, BRK1, NREP, PIM2, PLXNC1, PPBP, RPL35A, SLC39A8, ZFP36L2, PTPRC, CALD1, PRKG1, SLC40A1, OGFRL1, GMNN, RSU1, PPFIBP1, RPL9, CPAP, HSP90B1, MFSD6, RPL28, PLAC8, TFDP2, CAVIN2, CDC20, CCT5, PLXDC2, CCDC150, MLLT3, FDPS, PRDX2, ID2, JUND, POLE2, FNIP1, SLC26A2, DLAT, ITGA6, SYNGR2, GNB4, CGRRF1, PDGFA, PPIB, CHD2, SGPP1, SQLE, SAT1, CD53, VDAC3, ANXA3, DHCR24, KIT, ITGA2, RPL30, CMTM6, DGKD, ZC3H13, ELOVL7, HDC, SRSF10, PSMC4, EFHC2, TIMP3, ETV3, IFITM3, ACTB, CDK2AP1, PIM1, PER3, SH2B3, STMN1, PDIA5, PDZD8, PARK7, RLIG1, HNRNPA1L3, PNRC1, CD164, TESPA1, OTULIN, TPP2, PSMD1, MAPRE2, RPL27A, CHAF1A, NAMPT, ISCA1, HAPSTR1, SAMSN1, MSH6, FOSB, MPST, RPS15A, ANKRD26, SLC1A5, GAN, PARPBP, LTBP1, RPS28, PRMT2IP, HDAC9, AIF1, CNPPD1, SYNJ2, HBD, CD36, GPX1, PRKAA1, CASP10, TXNIP, DNAJC3, RECQL, EMP3, STMP1, RFX7, RPL11, CMBL, TMEM163, STRIP2, SH3BGRL2, WWC2, ANKRD27, MPL, MCM7, PSMB5, MYCN, MED12L, ANP32E, PCNA, LGALS9, MPC2, CKB, FRMD5, PF4, INPP4B, DUSP1, BLVRB, GFOD1, C1GALT1C1, PTK2, GSN, RB1CC1, PCDH9, HDAC7, AKAP19, ARL1, RDX, H2AZ1, MRPL52, RPL39, ERP44, GGH, GCSAML, PPP1CB, TRIB1, LCP2, ING3, CTNNBL1, CLSPN, CXCL8, HLA-E, SRFBP1, RYR3, PLAUR, GP1BA, SSR1, SERINC5, DIPK2A, RAD51AP1, ATP6V0B, MEIS1, CNST, ZDHHC2, SPTBN2, TFR2, NDC80, VWF, LMO2, MYBL2, ERICH1, RBPMS2, MTHFR, SLC43A3, MYL12A, PSMD11, SETD3, SAR1A, RPLP2, ACER3, ESAM, RGS18, SKA1, TC2N, SELP, NDUFS6, PEA15, STARD4, HAT1, TTC39C, P2RY14, SMIM3, HELLS, LGALSL, CWC22, CAT, CHRNB1, NCAPG, FAM117A, FYB1, VWDE, RUNX2, RAP1GDS1, PAK1IP1, DENND4A, RPL38, PTPN12, HIPK3, INSIG1, CYCS, ACSM3, APOBEC3C, CD38, WIPF3, CNOT7, USP15, SQSTM1, LIMS1, HPS4, FCGR2A, CDC45, MAGT1, ARPC4, CLIC1, CSGALNACT2, CBX6, SESTD1, NFIB, WASF1, SPTA1, CDKN1A, LBR, RPL31, MCM4, TMEM14C, FCER1G, TMBIM1, VDAC1, CFLAR, FERMT3, TBXAS1, BIRC5, GOLGA6L9, HBS1L, PIKFYVE, GNPTAB, POLQ, F13A1, ATP6V0D1, BANK1, ARHGEF6, CD69, PLEK, ITGA5, DNMT1, SLC7A1, EMC4
